Paper: PMC11437540
Gene lists read by software from the paper's tables and supplementary files (Rummagene). Names were converted to human gene symbols, whatever the organism studied; row order is not kept.

Column: sj-pdf-1-imr-10.1177_03000605241277740.pdf-0-TECRL
Genes (6): ACBD4, ACBD6, FAAH2, HACD2, NUDT7, THRSP
